Paper: PMC11247883 (part 3 of 3)
Source: Rummagene, which extracts columns of genes from supplementary tables. Genes are given as human symbols even where the study used another organism, and not in the table's order.

Column: 13059_2024_3307_MOESM1_ESM.xlsx-Table_S3-GE2_Name
Genes (628): ABHD12, ABHD4, ACSL1, ACSS2, ACTN2, ADAMTS9, ADCY8, ADCYAP1, ADGRE5, ADGRF5, ADPGK, ADRA1A, ADRA2A, AFDN, AGFG1, AGXT2, AICDA, AIMP1, AK8, AKAP13, ALDH8A1, ALG5, AMIGO1, AMY2B, ANAPC10, ANKRD9, ANKS1B, ANO5, ANXA10, ANXA11, ANXA13, ANXA5, APAF1, APBA2, APELA, API5, ARHGAP15, ARHGAP17, ARHGAP22, ARHGAP24, ARL14EP, ARL14EPL, ARL4C, ASAP2, ASB16, ASPRV1, ATF7IP2, ATG5, ATP10B, ATP6V0D2, ATP6V1B1, ATP6V1B2, ATP8A2, AZIN1, BASP1, BBOX1, BCKDHB, BCL11A, BCL11B, BCL2L14, BEND5, BHMT2, BICC1, BICD1, BMP2, BMPR1B, BPI, BTBD3, BTD, C1GALT1, C5AR2, CABYR, CACNA1E, CALHM6, CAMK2B, CAPN2, CAPNS2, CAPRIN2, CARD11, CAT, CAV2, CBLB, CCDC14, CCDC50, CCDC59, CCDC85A, CCR9, CCSER2, CD48, CDC40, CDC50A, CDC7, CDC73, CDCA7, CDH10, CDH16, CDH2, CDKN2A, CELA1, CENPF, CERKL, CES4A, CHAC2, CHAF1B, CHCHD7, CHEK1, CHL1, CHRAC1, CHST10, CHST9, CIAO2A, CIT, CKAP4, CLDN11, CLDN15, CLEC4G, CLIC4, CLNK, CLVS1, COBL, COL6A3, COL9A1, COLEC12, COMMD9, COP1, COPG1, COQ3, COX10, CPD, CRBN, CREB3L2, CREM, CRLF3, CSTA, CTNNA2, CUBN, CYB5A, CYTIP, DBX2, DCC, DCP1B, DDX47, DEFB123, DERL1, DGKB, DGKZ, DGUOK, DHRS11, DHRS4, DHRS9, DHX15, DHX40, DIAPH3, DIPK1C, DIS3L, DISC1, DLD, DMRTA2, DNAH5, DNMT3L, DOCK2, DPP10, DPYS, DPYSL2, DRD5, DSP, DUSP10, DYNLRB2, DYRK1A, E2F3, E2F5, E2F8, EDEM1, EDNRA, EGLN3, EHD3, EIF2AK1, EIF5, ELAVL4, ELF2, ELMO1, ENPP5, ENTHD1, EPB41L2, EPHA7, ERG, ETS1, ETV1, EVC2, EVI5, EXOC6B, EXOSC1, FAM110C, FAM114A1, FAM171A1, FAM25A, FAM3D, FASTKD2, FASTKD3, FBP2, FBXL4, FBXL7, FERMT2, FGD5, FIGN, FLRT3, FMO3, FN1, FOXD2, FOXD3, FOXG1, FPGT, FRAS1, FZD8, GABRA1, GABRA4, GABRA5, GABRB3, GABRG1, GALNT11, GARNL3, GBA3, GCNT1, GDF1, GFPT2, GIMAP5, GIMAP7, GIMAP8, GJB4, GLI3, GNG8, GPA33, GPAT3, GPR141, GPR179, GPR55, GRIP1, GSDMB, GSG1, GSG1L, GTF2A1, GTPBP10, GUCA2B, H3-5, HAPLN1, HAVCR1, HDAC11, HDGFL3, HEATR1, HECTD1, HELB, HLF, HMGCS1, HOMER1, HS1BP3, HS3ST3B1, HS3ST4, HS3ST5, HS6ST3, HSCB, HTR1E, HTR2A, IER3IP1, IFT70A, IL12RB2, IL13, IL17F, IL27RA, IL5RA, INHBE, IQGAP1, IQGAP2, IRX2, ITPR1, ITSN1, IZUMO3, JAGN1, JARID2, KAT7, KATNA1, KCNA5, KCNH8, KCNK16, KCTD17, KHDRBS3, KIAA2013, KIF16B, KIF21A, KIF24, KIR3DL1, KLF5, KLHL25, KLHL31, KLRG2, KMT2C, KRCC1, KRR1, KSR2, LAMA1, LEPROT, LEPROTL1, LGALS2, LGR4, LHFPL2, LHX8, LIF, LIFR, LINGO2, LMBRD1, LONP2, LPIN2, LRGUK, LRRC63, LURAP1L, LYZL1, MAGEL2, MAML3, MAN1A1, MAN1A2, MAN2B1, MAP10, MAP3K21, MAPK1IP1L, MAPKBP1, MASP1, MBLAC2, MCM3, MCUB, MCUR1, MED10, MEGF10, MELK, MEX3C, MFHAS1, MFSD1, MGST2, MGST3, MICU3, MIMS1, MINPP1, MLXIPL, MMP12, MND1, MOCS1, MPV17, MR1, MRI1, MRPS33, MS4A1, MTERF2, MTFR2, MTSS2, MUC19, MYCN, MYDGF, MYO16, MYO1A, MYOZ2, MYSM1, NAA60, NALF1, NAP1L4, NAV2, NAV3, NCOA7, NDST3, NDUFAB1, NEFH, NEK5, NEUROG3, NFATC2, NGF, NMNAT1, NOC3L, NOL4L, NPAS1, NPHP4, NR2C2, NR2E3, NR2F2, NR5A2, NRIP1, NRSN1, NTF3, NTM, OGFRL1, ONECUT1, OPCML, OR5L2, OR7C2, OSBPL8, OSGEPL1, P2RY13, PAH, PAK1, PAK2, PAPPA2, PAQR3, PCDHGA2, PCNX1, PDCL3, PDGFC, PDK1, PDPN, PERP, PEX5, PGBD5, PHF11, PHF14, PHOX2B, PLA1A, PLA2G2C, PLA2G4D, PLA2G7, PLCXD3, PLPP3, PLPP4, PLXNA4, PNPLA3, POFUT2, POGZ, POLR2B, PPIA, PPP1R21, PPP2R3C, PRAG1, PRDM8, PRDM9, PRKCQ, PRRC2B, PRSS38, PSIP1, PTGES2, PTPN3, PTPRT, PUM3, QSOX2, RAB2A, RAC3, RAD51B, RALYL, RASGRF2, RBM45, RCN1, RCOR3, REEP3, RERE, RFK, RIDA, RINT1, RNF112, RNF152, RNF223, RNF44, RORB, RP1, RPL23, RPS15A, RREB1, RSAD2, RTKN2, RWDD3, SAE1, SALL3, SAMD13, SBF2, SCN1B, SDCBP2, SDHC, SEC14L1, SEL1L, SELL, SERPINA11, SETDB2, SFMBT2, SFXN1, SGMS1, SH3BP4, SHISAL2B, SHROOM1, SHROOM3, SLAMF1, SLC11A2, SLC1A2, SLC22A11, SLC35D4, SLC37A2, SLC38A2, SLC39A6, SLC5A10, SLC5A7, SLC71A2, SLITRK5, SLITRK6, SMAD6, SMARCA2, SMYD3, SNCA, SNRNP35, SNTB1, SNX20, SNX29, SNX6, SOCS2, SORBS1, SOX14, SOX17, SP5, SPAG1, SPAG16, SPAG17, SPATA19, SPATA21, SPRED2, SPRY1, SSBP1, SSPN, ST8SIA2, STAC, STC1, STK32A, STK32B, STRA6, STXBP6, SUCLG1, SULF1, SUMF1, SV2B, SV2C, SVIL, SYNC, SYT2, TAFA1, TANC1, TAS2R39, TBXAS1, TCHH, TENT4A, TFAP2E, TGFB2, TGFB3, THAP10, TICAM2, TIMCC, TINAG, TK2, TLN2, TLR4, TM6SF1, TM7SF3, TMED3, TMEM114, TMEM14A, TMEM200C, TMEM232, TMEM254, TMEM26, TMPRSS15, TMT1A, TMTC2, TNFAIP8, TNR, TNS3, TPH1, TPRA1, TRAPPC3, TRAT1, TRIB2, TRIL, TRIM2, TRIM24, TRIM35, TRIM48, TRPV6, TRUB1, TSHZ3, TTC29, TTC3, TTC9C, TTK, TXK, TYR, UBASH3B, UBE2N, UCK2, UCP1, UGT8, ULK4, UNC45B, UNC5D, USP1, USP15, UTF1, VSTM2A, VWA2, VWF, WAC, WBP4, WDFY3, WDR33, WDSUB1, WHAMM, WNT5A, WT1, XDH, XPNPEP1, XPO7, XRCC2, XRRA1, YAE1, YAF2, YIPF7, ZBED2, ZBTB43, ZC2HC1B, ZC3H8, ZFAT, ZFP42, ZFP69B, ZIC1, ZNF283, ZNF397, ZNF594, ZNF638, ZNF672, ZNF775, ZPBP2, ZRANB1

Column: 13059_2024_3307_MOESM1_ESM.xlsx-Table_S3-GE3_Name
Genes (601): AADAT, ABCB11, ABCC11, ABCC6, ABHD13, ABLIM1, ACADM, ACER2, ACP1, ACSS3, ACTG2, ACTR2, ADAMTS18, AFAP1L2, AFG2A, AK2, AKAP13, ALDH9A1, ALG10, ALOX5, ALPK3, AMMECR1L, AMN1, ANGPTL2, ANK3, ANKRD13A, ANKRD42, ANKRD61, ANXA3, AOAH, APOB, APOBEC1, ARF6, ARFGEF2, ARHGAP44, ARHGAP9, ARID2, ARID5B, ARL6IP1, ARL8B, ARSB, ASAH2, ASF1A, ATF1, ATIC, ATOSA, ATP5MC2, ATP6V0A4, ATP6V0D2, ATP7B, B3GALT2, B3GAT1, BASP1, BAZ2B, BBC3, BBS4, BCL11B, BCLAF1, BHLHE40, BNIP3L, BRD1, BRINP2, BTBD1, BTBD2, C1D, CAB39L, CADPS2, CAPRIN2, CARMIL3, CASP6, CAV1, CCDC117, CCDC34, CCDC73, CCL2, CCSAP, CCSER2, CD180, CD44, CD5L, CD8B, CD96, CDADC1, CDC42EP1, CDH13, CDH2, CDH5, CDHR2, CDKN1B, CDS1, CDYL2, CELF2, CEP19, CERK, CES2, CFAP299, CHRM4, CKMT2, CLDN18, CLEC2B, CLNK, CLSTN3, CLTC, CLUH, CNGA1, CNOT10, COA6, COL19A1, COL8A2, COX7A2L, CPEB4, CPSF3, CRTAM, CTIF, CTNNB1, CTSL, CUL1, CYB561D1, CYLD, CYTL1, DAPL1, DCBLD2, DDIT4L, DDO, DDX31, DDX39A, DEFB108B, DENND11, DFFB, DGKB, DIPK1C, DKK2, DMRTA2, DNAJC21, DNAJC6, DOCK7, DSCC1, DTNA, DUSP22, DUSP26, DUSP6, DYRK1A, DYSF, DYTN, E2F7, EDARADD, EFHB, EFNB2, ELAVL4, ELF5, ELMOD2, EMILIN2, EMP2, ENPEP, ENPP4, ENPP6, ENTREP2, EPB41L3, EPN2, ERI1, ERICH5, ERLEC1, ESD, ETS2, EVC2, EXOSC9, F2R, FAF1, FAM107A, FAM114A2, FAM120A, FAM174B, FAM184A, FAM216B, FAM234B, FAM43A, FCAR, FCER2, FCGR2A, FGF9, FGFR1OP2, FGFR2, FILIP1, FLT4, FOXE3, FOXI1, FRMPD2, FSD2, FTO, FUT8, FYCO1, FZD1, GABRA2, GABRA6, GALNT11, GALNT2, GATAD2A, GCK, GCNT1, GDAP2, GFRA2, GIMAP4, GIMAP5, GIMAP6, GIMAP7, GIMAP8, GIMD1, GJA1, GJB3, GJB6, GJD4, GPR149, GPR26, GPRIN3, GRIP1, GSDMC, GUCA2A, GUF1, H2AZ2, HAS2, HAVCR1, HBS1L, HCRTR2, HDAC2, HDAC5, HDHD2, HELB, HIVEP1, HLX, HMGCS1, HNRNPA0, HPCAL1, HRH2, ICOSLG, IGFBP7, IGSF9B, IKBIP, IKZF2, IL12B, IL17A, IL22RA1, IL2RB, IL5RA, INAFM1, IRF2BP2, IRX1, ISLR, ITGA4, ITGB3BP, ITGB6, ITM2C, JARID2, JMJD7, JMY, JPH1, KATNAL1, KATNIP, KAZN, KBTBD7, KCNAB2, KCNK17, KCTD12, KDM8, KIAA1191, KIF13B, KIF26B, KIF3B, KIN, KLHL25, KLHL28, KMT2C, KMT2E, KRTAP10-2, LACTB2, LAMA1, LAMB1, LARP6, LETMD1, LHFPL3, LHX3, LHX9, LLPH, LMOD3, LNPK, LPL, LRGUK, LRMDA, LRR1, LRRC38, LRRFIP2, LRRK2, LRTM2, LYPLAL1, MANEA, MANSC1, MAP3K20, MAP4K3, MAPRE2, MATR3, MBD3L3, MBL2, MC4R, MECR, MEP1A, METTL22, METTL25, MGST2, MIX23, MKRN3, MMP1, MMP16, MND1, MON2, MORC3, MPDZ, MRM1, MRPL42, MRPL45, MRPS18C, MRPS5, MTBP, MTFP1, MTMR3, MYADM, MYO9A, MYOM2, NAIF1, NCMAP, NEDD4L, NHLRC1, NKAIN2, NKAIN3, NKX3-1, NLRP9, NMS, NOAZFP, NOL4, NOX4, NPAS3, NPM2, NTF3, NTM, NUDT12, NUDT2, NVL, OASL, OMA1, OMG, OPCML, OR9G1, ORMDL1, OSBPL1A, P2RY12, PALB2, PALM3, PAPPA2, PARP12, PCDHA3, PCNX2, PDHA2, PDLIM1, PECR, PGA5, PHIP, PIGN, PIP4K2A, PLA2G2F, PLA2G4E, PLAGL1, PLCE1, PLPP7, PNISR, PNPLA5, PNRC1, PODXL, PODXL2, POLR2G, POLR2K, POLR3G, POP4, POU4F2, PPFIA4, PPIL4, PRDM14, PRIMPOL, PRKAB1, PRKCA, PRKD1, PRSS12, PRUNE2, PSKH2, PSMB2, PSMC4, PSMD5, PTGIR, PTK2, PTPN13, PTPRO, PTPRR, PUM3, PUS7, PYGB, RAB23, RARB, RARRES1, RASGRP1, RASSF3, RBBP4, RBBP8, REM1, REPIN1, RIMS2, RNF144A, RNF38, RNMT, RNPC3, ROPN1, RPAP2, RPL26L1, RPRD1A, RPS14, RPUSD3, RRAD, RTP1, RUFY4, SACK1B, SCCPDH, SCN11A, SDR9C7, SELE, SELENBP1, SERBP1, SERPINA6, SGMS1, SGO1, SH3BP5L, SH3GL3, SHISA2, SHISA9, SHOC2, SIGLEC11, SIPA1L1, SIPA1L2, SKIL, SLC17A6, SLC18A1, SLC45A1, SLC47A1, SLC6A4, SLCO5A1, SLITRK1, SMAD3, SMAD4, SMAD9, SMAGP, SMYD2, SNCG, SNPH, SNRNP27, SNRPB2, SNRPG, SOCS6, SORD, SRD5A2, SREK1IP1, SRGN, SRP54, STARD5, STAT6, STEAP1, STMN4, STMND1, STON1, STON2, STPG2, STX6, STXBP4, STXBP5, SUCLG1, SUCLG2, SUZ12, SWAP70, SYNPO2, TAC1, TACR2, TAF2, TAFA4, TARP, TAS2R1, TASOR, TBC1D14, TBC1D19, TBC1D4, TBX20, TCHHL1, TCP11L2, TCTN2, TDRD6, TECPR2, TEX35, TGFBR3, THAP5, THEMIS, THRAP3, THRSP, TIMCC, TIMD4, TIMP4, TIPIN, TLCD3B, TLE3, TLR2, TM4SF20, TMEM132B, TMEM156, TMEM160, TMEM178B, TMEM184C, TMEM185B, TMEM236, TMEM263, TMEM38B, TMEM50A, TMEM67, TMEM68, TMEM87B, TMIGD1, TMPO, TNFAIP3, TNFSF10, TNFSF8, TNNI3K, TNRC6A, TRAF5, TRAPPC3L, TRH, TRIM32, TRIM35, TRIM64, TRIO, TRMT10A, TRMT11, TRNT1, TRPM6, TTC17, TTC39B, TTK, TUSC1, TUSC3, TYRP1, UBE2E2, UBE2QL1, UBE3D, UBE4B, UCN, UFL1, UGT1A6, UPF1, USP24, USP25, UTF1, UTP15, UTS2B, UVSSA, VAC14, VIM, VIPR2, VPS37D, WAPL, WDHD1, WDR3, WDR83OS, WDSUB1, WNT5A, WNT7A, WT1, WTAP, XBP1, XRCC4, XYLT1, YTHDF3, ZBTB14, ZBTB40, ZCCHC7, ZCRB1, ZDHHC16, ZDHHC2, ZDHHC22, ZFP42, ZFP69, ZIC4, ZNF232, ZNF404, ZNF518B, ZNF548, ZNF648, ZNF792, ZNG1B, ZNHIT1, ZSCAN2, ZSCAN30

Column: 13059_2024_3307_MOESM1_ESM.xlsx-Table_S4-GS1_Name
Genes (137): AFF3, AGO2, AJAP1, AKAP13, AP1B1, ASNS, ASTN2, ATP6V1G3, CAB39L, CAT, CDKN2B, CFH, CHN2, CIPC, CLN8, COL12A1, COL14A1, COX10, CPXM2, DCXR, DHRS4, DIPK1C, DOCK1, DOK2, DOP1B, DSE, ETS1, FAM110C, FBLN2, FRMD4B, GALNT14, GALNTL5, GFI1, GIMAP8, GNA14, GPR87, GRAMD1A, GRIK4, GRIN2A, GSS, GSTA2, HDAC5, HINT3, IL17F, ILDR1, INSYN2B, IQGAP1, IRX2, ITGB6, KBTBD6, KCNA5, KCTD14, KIAA0319L, KIAA2013, KMT2C, KMT5B, KRTAP10-11, LDLRAD4, LGALS2, LHFPL2, LRRC30, MAP7D1, MAPK1IP1L, MAPKBP1, MBOAT1, MEGF10, MEGF11, MOBP, MS4A1, MTSS2, MTTP, MYO1A, NDN, NIM1K, NIPAL1, NLRP9, NOCT, NPAS1, NR2C2, NR5A2, NUDT4, PAK2, PAX5, PCDHA13, PCDHGA2, PITX2, PLAC9, PODXL2, POU3F2, PPIA, PPIL4, PRDM1, PRDM2, PSKH2, PTK2B, QRFPR, QSOX2, RAB11FIP4, RASGRF2, RHOB, RNF19A, RPRD1A, RREB1, RUBCNL, SAE1, SERPINB12, SGMS1, SIPA1L1, SLC25A25, SLC25A46, SLC2A9, SLC47A1, SMARCA2, SNTB1, SOD2, SUMF1, SZRD1, TANC1, TBC1D14, TGFB2, TLCD3B, TM6SF1, TMCC1, TMED7, TMEM232, TMPRSS6, TNS1, TOX3, ULK4, USP18, UVSSA, WDFY3, WHAMM, WNT5A, ZBTB3, ZHX2, ZNF692

Column: 13059_2024_3307_MOESM1_ESM.xlsx-Table_S4-GS2_Name
Genes (127): ABHD12, ALDOA, ARHGAP24, ARID5B, AZIN1, BLOC1S3, BTBD1, C1GALT1, CACNA1C, CALHM6, CAPN14, CBR3, CCT8L2, CD5L, CD82, CDC7, CDH10, CDH4, CDKN2A, CEP19, CERK, CHD9, CHRAC1, CKMT2, CNGA1, COX7A2, CPVL, CSTA, CYB5A, DAPL1, DEPTOR, DERL1, DIS3L, DRD5, ELF2, ENPP2, EPHA7, FBXL4, FBXO42, FOXI1, FSD2, GARNL3, GIMAP7, GINM1, GNAQ, GNPDA2, GRAMD2B, HDAC11, HS3ST3B1, IL17A, IL34, INTS4, JMJD7, KCNA1, KCNT2, KCTD17, LAMA1, LHX3, LONRF2, LRRC63, MAGEL2, MAN2B1, MBD3L3, MCM2, MIMS1, MRPS5, MS4A5, MTFP1, MYH7B, NAIF1, NCDN, NDST3, NEMP1, NHLRC1, NHSL3, NLRP12, NR2F2, NRXN3, NTF3, P2RY14, PALLD, PCDHGA8, PERP, POLR2G, POU4F2, PPP1R14C, PRKAG2, PUM2, PUM3, RCN1, RPAP2, RRP15, SACK1A, SCAMP1, SCN1B, SETDB2, SH3YL1, SHANK2, SIGLEC11, SLC25A46, SLMAP, SMAD3, SOCS4, SPRY1, SV2B, SWAP70, TBC1D22A, TICAM2, TLR4, TMEM14A, TMEM160, TMEM232, TMEM44, TMX4, TRAK1, TRAPPC3, TRH, TRIM35, TRMT11, WBP4, WWC1, XPO7, ZCCHC7, ZIC1, ZMIZ2, ZNF672, ZNF774

Column: 13059_2024_3307_MOESM1_ESM.xlsx-Table_S4-GS3_Name
Genes (121): ABTB2, ACP1, ADAM12, AGTPBP1, ALG10, ANKRD50, ANKRD55, ANXA10, ANXA11, AP3B1, ARHGAP35, ASB16, ATG5, ATP6V0D2, B3GAT1, BICC1, CA13, CALHM5, CARMIL3, CDC42EP1, CDC50A, CERK, CHKA, CHST10, DCP1B, DIAPH3, DIPK1C, DSCC1, EFNB2, EHD3, EVI2A, EXOSC9, FLNB, GALNT11, GGA1, GLMN, GPR26, H2AZ2, HAS2, HDGFL3, HOMER2, INSYN2A, IRX1, ITPR1, IYD, KBTBD7, KCTD12, KRTAP10-2, LCP1, LMOD3, LNPK, LSG1, MAEA, MAL, MCM3, MELK, MINPP1, MIX23, MKRN3, MPST, NCOA7, NEFH, NUP210, P2RY13, PCNX1, PDPN, PHF11, PIGX, PLA2G4B, PLOD1, PRRC1, PTGES2, PYGB, RAC3, RALGPS2, RBMS1, RNF112, RNMT, RPL23, RUFY4, SEC14L2, SETD4, SH3BP5L, SLC2A5, SLC39A6, SPAG1, SYNC, TAC1, TAC3, TAF6L, TBC1D22A, TBC1D31, TFAP2E, THRAP3, TLE3, TMEM132B, TMEM38B, TNFAIP3, TOMM20, TPRA1, TRIL, TRMT10A, TTC29, TXK, UBE2N, UNC5D, VLDLR, VRK3, WDHD1, WDR83OS, WDSUB1, WEE1, WTAP, ZC3H12D, ZC3H4, ZCCHC9, ZDHHC22, ZFP36L1, ZIC4, ZNF792, ZSCAN2

Column: 13059_2024_3307_MOESM1_ESM.xlsx-Table_S4-GE1_Name
Genes (123): AGO2, AJAP1, ARHGAP35, ARHGEF12, ASNS, ATP6V1G3, CAPN14, CASR, CBR3, CCT8L2, CD82, CDKN2B, CFH, CIPC, CLN8, COX10, COX7A2, CPVL, CPXM2, DAPL1, DCXR, DEPTOR, DOK2, DSE, FBLN2, FGD5, FRMD4B, GALNTL5, GFI1, GIMAP8, GINM1, GNAQ, GPR87, GRAMD1A, GRIN2A, GSS, GSTA2, HINT3, HOMER2, IL17F, IL34, INSR, INSYN2A, INSYN2B, KBTBD6, KCNA1, KCTD14, KIAA2013, KMT5B, KRTAP10-11, LDLRAD4, LONRF2, LRRC30, LSG1, MAEA, MAL, MAP7D1, MBOAT1, MCM2, MGA, MOBP, MS4A5, MSH3, MTTP, NCDN, NDN, NEMP1, NIM1K, NIPAL1, NLRP12, NOCT, NR2C2, NTRK2, NUDT4, PAX5, PIGX, PITX2, PLAC9, POU3F2, PPP1R12B, PPP1R14C, PRDM1, PRDM2, PSKH2, QRFPR, RAB11FIP4, RBMS1, RHOB, RNF19A, RPRD1A, RRP15, RUBCNL, SACK1A, SCAMP1, SEC14L2, SERPINB12, SETDB2, SH3YL1, SLC25A25, SLC25A46, SLC2A9, SLMAP, SMARCA2, SOCS4, SOD2, SZRD1, TENM2, TLR4, TM6SF1, TMED7, TMPRSS6, TMX4, TNS1, TOMM20, TOX3, TRH, USP18, VRK3, ZBTB3, ZHX2, ZMIZ2, ZNF692, ZNF774

Column: 13059_2024_3307_MOESM1_ESM.xlsx-Table_S4-GE2_Name
Genes (131): ABHD12, ACSS2, AKAP13, ANXA10, ANXA11, ASB16, ATG5, AZIN1, BICC1, C1GALT1, CALHM6, CAT, CDC50A, CDC7, CDH10, CDKN2A, CHRAC1, CHST10, CSTA, CYB5A, DCP1B, DERL1, DHRS4, DIAPH3, DIPK1C, DIS3L, DOCK2, DRD5, E2F5, EHD3, ELF2, EPHA7, ETS1, EVI5, FAM110C, FBXL4, FGD5, GABRG1, GALNT11, GARNL3, GIMAP7, HDAC11, HDGFL3, HMGCS1, HS1BP3, HS3ST3B1, IQGAP1, IRX2, KATNA1, KCNA5, KCTD17, KIAA2013, KMT2C, LGALS2, LHFPL2, LRRC63, MAGEL2, MAN2B1, MAPK1IP1L, MAPKBP1, MCM3, MEGF10, MELK, MIMS1, MINPP1, MS4A1, MTSS2, MYO1A, NCOA7, NDST3, NEFH, NPAS1, NR2C2, NR2F2, NR5A2, NTF3, P2RY13, PAK2, PCDHGA2, PCNX1, PDPN, PERP, PHF11, PPIA, PTGES2, PUM3, QSOX2, RAC3, RAD51B, RASGRF2, RCN1, RNF112, RPL23, RREB1, RTKN2, SAE1, SBF2, SCN1B, SEC14L1, SLC39A6, SMAD6, SMARCA2, SNTB1, SNX6, SPAG1, SPATA21, SPRY1, SUMF1, SYNC, SYT2, TANC1, TFAP2E, TGFB2, TICAM2, TMEM14A, TMEM232, TPRA1, TRAPPC3, TRIL, TRIM35, TTC29, TTC9C, TXK, UBE2N, ULK4, WBP4, WDFY3, WHAMM, XPO7, ZIC1, ZNF672

Column: 13059_2024_3307_MOESM1_ESM.xlsx-Table_S4-GE3_Name
Genes (119): ACP1, AFG2A, ALG10, ARID5B, ARSB, ATP6V0D2, B3GAT1, BBC3, BTBD1, CAB39L, CARMIL3, CD5L, CDC42EP1, CDS1, CEP19, CERK, CKMT2, CNGA1, COL8A2, CTNNB1, DIPK1C, DSCC1, DUSP26, EFNB2, ELF5, ENPEP, EXOSC9, FAM43A, FILIP1, FOXI1, FSD2, GALNT11, GPR26, H2AZ2, HAS2, HDAC5, IL17A, IL2RB, IRX1, ITGB6, JMJD7, KBTBD7, KCTD12, KLHL25, KMT2C, KRTAP10-2, LAMA1, LHX3, LMOD3, LNPK, LRRC38, LRTM2, MBD3L3, MIX23, MKRN3, MRPL42, MRPS5, MTBP, MTFP1, NAIF1, NHLRC1, NLRP9, NMS, NPM2, P2RY12, PCDHA3, PODXL2, POLR2G, POLR2K, POU4F2, PPIL4, PSMB2, PTK2, PUM3, PYGB, RBBP4, RNMT, RPAP2, RUFY4, SGMS1, SH3BP5L, SIGLEC11, SIPA1L1, SLC47A1, SNRPG, STMN4, SWAP70, TAC1, TAF2, TBC1D14, TEX35, TGFBR3, THRSP, TIPIN, TLCD3B, TLE3, TMEM132B, TMEM160, TMEM38B, TNFAIP3, TRAPPC3L, TRH, TRIM32, TRMT10A, TRMT11, UVSSA, VAC14, WDHD1, WDR83OS, WDSUB1, WNT5A, WNT7A, WT1, WTAP, ZCCHC7, ZDHHC22, ZIC4, ZNF792, ZSCAN2

Column: 13059_2024_3307_MOESM1_ESM.xlsx-Table_S5-Gene
Genes (9): CAB39L, CAT, CPXM2, DOK2, GFI1, GIMAP7, IL17F, KCTD14, PITX2

Column: 13059_2024_3307_MOESM1_ESM.xlsx-Table_S6-GS1_Name
Genes (130): ACER2, ADAMTS2, ADAMTS3, AGPAT4, AK7, AKAP13, AKAP8, ALKAL1, ALKAL2, ARAP2, ARHGAP32, ARHGEF7, B3GAT1, BATF2, BIVM, BMF, CA12, CCDC146, CCDC57, CCDC90B, CCNH, CHKA, CKS2, CLCN3, CLP1, CPN2, CUL4A, DCBLD1, DDX56, DOCK1, DPF3, EFCAB6, EFNA5, ENDOD1, ESRRG, FAAP20, FBH1, FIP1L1, FLRT2, FUT9, GALNT2, GJA3, GMCL1, GSDMC, HAAO, HEXB, HEY2, ICOS, KCNAB2, KCNJ13, KIF16B, LMCD1, LRP1, MAN1A2, MCM3AP, MPPED1, MPPED2, MROH6, MTUS1, MYC, MYH9, MYOM2, NAXE, NCAPH, NFIA, NKAIN2, NLRP3, NMBR, NPL, NR1I2, NRN1, NRXN3, OPTC, OSBPL1A, OSGIN1, PCGF5, PI4KA, PIWIL2, POU2F3, PPARGC1A, PRIM2, PRKD1, PRSS37, PSTPIP2, PYURF, RAF1, RASL11B, RBM19, RBM43, REV1, RNF144A, RRP7A, RTKN2, RUNX1T1, SCARB1, SCN10A, SCN5A, SEL1L, SERINC5, SFXN2, SGCD, SHISA6, SLC14A1, SLC25A47, SLC35E1, SLC44A1, SLC7A11, SLC9B1, SPACA9, STAC, STT3B, SULF1, SYNDIG1, SYNJ2BP, TENM4, TLE3, TMEM240, TMEM52, TNS1, TRIO, TRIOBP, TXN, URB2, WDR45B, WDR76, YIPF1, ZFP36L1, ZFP64, ZNF32, ZNF423

Column: 13059_2024_3307_MOESM1_ESM.xlsx-Table_S6-GS2_Name
Genes (122): ABCB1, ACP1, ADAMTS10, AGBL1, AK8, ARHGEF12, ARL14EP, ARL2, ARL3, B3GAT1, BRD4, BUB1B, CALML6, CDH5, CDK5RAP2, CFAP91, CHERP, CHRNE, COX16, CST3, CTLA4, DCAF4, DDI1, DDX43, DIO1, DLG2, DNAH5, DNAH9, ECE1, EIF5, EXOG, FBXW9, FGL2, FOXN3, FSD1L, GATA6, GJE1, GPATCH2, GPR141, GSDMD, GSKIP, HERC3, HEY1, HPF1, HTR1A, IMPACT, IRS2, ITPRIPL1, KBTBD11, KCNJ15, KCNJ5, KCNK9, KMT5B, LAMA2, LHX9, LRPAP1, LRRC15, LRRFIP2, LY86, MAP3K4, MDGA2, MFAP1, MKRN2, MYOCD, MYT1L, NAPEPLD, NCOA7, NMI, NPC1L1, NPFFR2, NPHP4, NR2F2, NTF3, PCID2, PDCL3, PDGFRL, POGLUT2, POLR3D, PRDM5, PRELP, RAB23, RASA1, RB1CC1, ROS1, RPL38, RSAD2, SALL4, SCFD2, SCML4, SCN5A, SECISBP2, SERHL2, SESN3, SKI, SLC14A2, SLC16A3, SLC1A1, SLC26A7, SLC9B2, SLCO5A1, SNAP29, SNORC, SNRNP27, SSU72, STON2, SULT4A1, SV2B, TAF5L, TENT5C, TEX29, TFAP2A, TLCD5, TMC8, TP53BP1, TRHDE, TRIQK, UQCRFS1, WT1, XPC, YBEY, YPEL4, ZNF239

Column: 13059_2024_3307_MOESM1_ESM.xlsx-Table_S6-GS3_Name
Genes (131): ABCA1, ABCB10, ACTN1, ADRA2C, AKAP8L, APH1B, ARHGEF10, ATAD3A, ATG2B, ATP2B4, ATP5F1A, ATP9A, BAG2, BDH2, BEAN1, CD28, CGAS, CHD5, CMPK2, COX17, CSNK1D, DHX9, DTHD1, EIF4G3, ELMO1, ENC1, ERG, F13A1, FAM174B, FOXK1, G2E3, GFM2, GFRA2, GIGYF2, GJB2, GLB1L3, GP1BA, GPATCH4, GSE1, HDDC2, HECTD2, HERC5, HS3ST1, HYPK, IL15RA, INSYN2A, KCNH1, KLHL25, LHX5, LNX1, LRRC69, LSM3, MAF, MAJIN, MAP1A, MAP2K4, MATN1, MC4R, MED26, MKRN2OS, MLYCD, MRPS28, MXD1, NAPRT, NCOR2, NDC1, NDNF, NEK1, NMS, NOCT, NOL12, OAF, OSBPL10, PCDH10, PDCD6IP, PDGFD, PGBD5, PIRT, PJA2, PMPCB, PNPLA5, POLDIP3, PRDM14, PTPRK, QKI, RAB40B, RPS6, RUFY1, RUFY4, RUNDC3B, RUNX1, SCN10A, SCUBE1, SH3YL1, SHC3, SLC25A29, SLC8A3, SOBP, SPATA17, SPATA6L, SRP14, SSUH2, STAC, TAS2R5, TCIRG1, TEX30, TFAM, THBS4, TMC6, TMED4, TMEM132B, TMEM161B, TNFAIP6, TNPO2, TPH2, TRAM1L1, TRDN, TREM1, TSC1, TTC8, TTYH2, TXN2, TXNDC8, UFL1, USP46, VSTM2B, VTA1, VTCN1, ZDHHC5, ZNF365, ZNF496

Column: 13059_2024_3307_MOESM1_ESM.xlsx-Table_S6-GE1_Name
Genes (124): ACTN1, ADAMTS3, AFF3, AKAP8L, ALKAL1, ALKAL2, APH1B, ARAP2, ARHGAP32, ARHGEF7, BATF2, BMF, CAMK4, CCDC57, CCDC91, CFAP74, CKS2, CLCN3, CLP1, CPN2, CST3, DDX56, DLG2, DPF3, ECE1, EFNA5, ERG, F13A1, FBH1, FER, FIP1L1, FLRT2, FOXN3, FRMD5, FUT9, GIGYF2, GJA3, GMCL1, GPATCH2, GPATCH4, GSKIP, HEXB, HEY2, ICOS, IFT25, INSYN2A, ITPRIPL1, KCNAB2, KCNK9, KMT5B, LMCD1, MACROD2, MAN1A2, MAP2K4, MED26, MINK1, MKRN2, MPPED2, MROH6, MRTFB, MTA3, MYC, MYOM2, NMBR, NPL, NR1I2, OAF, OPTC, OSBPL10, PCGF5, PDGFRL, POGLUT2, POLR3D, PPARGC1A, PRDM5, PRKCZ, PRKN, PRSS37, PYURF, QKI, RAB23, RAB40B, RASA1, RBM19, RBM43, RNF144A, RTKN2, RUNX1, RUNX1T1, SCARB1, SCFD2, SCN10A, SCN5A, SDK1, SEL1L, SERHL2, SERINC5, SESN3, SHISA6, SLC14A2, SLC25A47, SLC44A1, SLC7A11, SLC9B2, SLCO5A1, SNAP29, SOBP, SPACA9, SSU72, STAC, SULT4A1, SYNJ2BP, TLE3, TNS1, TRIOBP, TRIQK, TSNARE1, TTC24, TXN, URB2, WT1, YBEY, ZFP64, ZNF32

Column: 13059_2024_3307_MOESM1_ESM.xlsx-Table_S6-GE2_Name
Genes (132): ACP1, AGPAT4, AK7, AKAP13, AKAP8, ANKRD42, ANXA4, ARL14EP, ARL2, ARMC10, ATP5F1A, B3GAT1, BAG2, CA12, CCNH, CDH5, CDK5RAP2, CHD5, CHKA, CHRNE, COX16, CSNK1D, CTLA4, CUL4A, DCBLD1, DDX43, ENDOD1, ESRRG, EXOG, FAAP20, FBXL17, FGL2, FSD1L, GALNT2, GATA6, GFM2, GJB2, GJE1, GPATCH4, GPR141, GSDMC, GSDMD, GSK3B, HAAO, HERC5, HPF1, HTR1A, IL15RA, IMPACT, IRS2, KBTBD11, KCNH1, KCNJ13, KCNJ5, KIF16B, KLHL25, LHX9, LNX1, LRPAP1, LRRC15, LY86, MLYCD, MPPED1, MRPS28, MTUS1, NFIA, NLRP3, NMI, NOL12, NPFFR2, NR2F2, NRXN3, NTF3, PDCL3, PDGFD, PIRT, PJA2, PNPLA5, POLDIP3, POU2F3, PRELP, PRKD1, RAF1, RASL11B, RB1CC1, RPL38, RRP7A, RSAD2, RUNDC3B, RUNX1T1, SALL4, SCN10A, SECISBP2, SERPIND1, SFXN2, SLC14A1, SLC26A7, SLC35E1, SLC9B1, SPATA6L, SRP14, SSUH2, STT3B, SULF1, TAF5L, TAS2R5, TENM4, TENT5C, TEX29, TEX30, TFAP2A, TMC8, TMED4, TMEM132B, TMEM240, TMEM52, TNPO2, TP53BP1, TPH2, TRIO, TSC1, TTC24, TXN2, TXNDC8, UQCRFS1, WARS1, WDR45B, WDR76, XPC, YIPF1, ZFP36L1, ZNF239

Column: 13059_2024_3307_MOESM1_ESM.xlsx-Table_S6-GE3_Name
Genes (131): ABCB10, ACVR2B, AKAP13, ARHGEF10, ARHGEF12, ATAD3A, ATG2B, BDH2, BIVM, CALML6, CCDC146, CCDC90B, CD28, CFAP91, CGAS, CIBAR2, CMPK2, CYRIB, DCAF4, DDI1, DENND4C, DHX9, DIO1, DNAH5, DNAH9, DOK7, DTHD1, EFCAB6, EIF2AK4, EIF5, ENC1, FAM174B, FBXW9, FKTN, FOXK2, FOXRED2, G2E3, GFI1B, GFRA2, GLB1L3, GOPC, GP5, GSE1, HAUS1, HDDC2, HECTD2, HERC6, HEY1, HHAT, HMBOX1, HS3ST1, KCNJ15, LHX5, LRRC69, LRRFIP2, MAP3K4, MATN1, MC4R, MCM3AP, MDGA2, MED6, MFAP1, MKRN2OS, NALF1, NAPEPLD, NAPRT, NAXE, NCAPH, NDNF, NMS, NOCT, NPC1L1, NRN1, NSA2, OSBPL1A, OSGIN1, OTULINL, OXTR, PCDH10, PCID2, PDCD6IP, PGBD5, PHYHIP, PJA2, POLDIP3, PRDM14, PSTPIP2, RAB8B, RPL22, RRP7A, RUFY4, SCFD2, SCML4, SCN11A, SCN5A, SEMA4D, SGCD, SH3YL1, SIGLEC15, SLC16A3, SLC1A1, SNORC, SNRNP27, SNX15, SPATA17, STAT6, SV2B, TCIRG1, TFAM, THAP5, THBS4, TK2, TLCD5, TMEM161B, TMEM43, TNFAIP6, TRAM1L1, TRDN, TRHDE, TTC8, TTYH2, TUBGCP4, UBC, UFL1, VSTM2B, VTA1, WIZ, WWOX, YPEL4, ZNF365, ZNF451
